Paper: PMC3091762
Source: Rummagene, which extracts columns of genes from supplementary tables. Genes are given as human symbols even where the study used another organism, and not in the table's order.

Column: 1471-2164-11-624.nxml--Gene_Symbol
Caption: P. ovis infestation we undertook a network/pathway based analysis of clusters 1-8, representing all 1,**3**  Top 10 fold-changing genes from each temporal cluster following infestation with P. ovisTMEM123CD83ATF3CYR61BTG2EGR1CYR61 (2×)GPR171GADD45BIL6CCL2CXCL2UnknownSELP (2×)SOCS3CSF3PDE4BTNFAIP6PTX3 (2×)MMP1 (2×)CXCL5SDSMT1EPLEKMS4A8BSOD2IL8 (2×)SPRR2ACSN2SPRR2E (2×)LTFS100A9ASGR2S100A12APOBEC2ZACNHSPA8ADAMTS2FGL2SFRP4TXNIP (3×)SERPINF1FZD2 (2×)C3FCGBPSDPRNOSTRINFAM13CCDKN1CLIX1LSCARA5COL3A1CYP2F1CAP2LORIGFBP1STMN2GFRA2CYP2BFLGKRT1FMO3
Genes (52): CCL2 SOCS3 ATF3 CSF3 SERPINF1 SDS CD83 CYP2F1 FGL2 CXCL5 CAVIN2 MS4A8 COL3A1 LTF HSPA8 CXCL2 IL6 IGFBP1 C3 PLEK EGR1 FLG STMN2 GADD45B GFRA2 FCGBP CYP2B6 S100A9 FMO3 GPR171 ZACN SCARA5 KRT1 PDE4B CAP2 TMEM123 CDKN1C NOSTRIN APOBEC2 ADAMTS2 MT1E SFRP4 LIX1L ASGR2 S100A12 CSN2 BTG2 TNFAIP6 CCN1 SPRR2A FAM13C SOD2

Column: 1471-2164-11-624-S1.XLSX-Cluster_1_genes-Gene
Caption: further classified based on their mean temporal pattern of expression, i.e. genes induced within **1**  Additional file 1Gene lists for individual clusters. The file contains the list of genes represented in each of the individual gene expression clusters described in the text. This file includes gene symbol annotation where available, Agilent probe ID, fold change data for each gene at each time point compared to baseline (Time = 0) and the Benjamini & Hochberg FDR corrected p-values for each individual probe  Click here for file
Genes (31): TMEM123 EGR1 CCNL1 PRRX1 GADD45B ZBTB10 GEM SCFD1 MARK1 CCN1 TNF FOS SFTPC CXCR4 EGR3 JUND CD83 ZFP36 RGS1 DUSP1 GPR171 JUNB NR4A1 MEF2C ATF3 MIEN1 BTG2 ELL2 TIMP3 NFIB NPPC

Column: 1471-2164-11-624-S1.XLSX-Cluster_2_genes-Gene
Genes (134): TINAGL1 STXBP2 BEX3 CD46 CCL2 TNFRSF12A NFKBIA BIRC3 HIF1A PTGS2 CXCL16 RPL18A THUMPD1 CSF3 SOCS2 SELE EBF4 ABTB2 RPS20 SGMS2 NFKB1 KCNK1 IER5 IL6 POMC VEGFA DENR SCD SOCS3 MCL1 NAMPT GLUL ERRFI1 CDC42EP3 RNF19B CD69 CEACAM1 NCF4 IRF1 CXCL2 SDC4 BCL3 DNAJB1 TNFRSF18 FKBP5 ADAMTS1 SLC7A1 PPP1R3C SYNCRIP CREM NUP98 SAMD4A LRG1 TFPI2 NFKBIZ PFKFB3 STX11 GRAMD1A MARCKSL1 CFI PRDM1 ACKR3 HIVEP2 DDX5 GMPPB NFKBIE BCL2L11 IL4R OSBPL3 TLR2 RRAD TIFA DUSP23 THBS1 TOP1 RELB LGALS14 GNG2 CCL4 PXDC1 SLC28A3 IER3 C5AR1 RCAN1 BHLHE40 MAPRE1 ICAM1 PDE4B NOD2 SLCO4A1 TNS4 PAF1 EPB41L2 ARRDC4 IFNAR2 MYD88 NFKBIB CCNL1 IL1A DENND4A CH25H IL1B RASSF5 PLAT KCTD10 ELL2 RGS2 SPI1 SLC2A1 PLEKHO2 ELF3 ETS2 SELP VMP1 TIPARP RUNX1 ETS1 HSPA6 MEOX1 TIMM13 TRIB1 CDK17 TRAF3 TLR4 POLR1F MYC TNFRSF10B RRS1 ST3GAL1 UAP1 TNFAIP6 GADD45A RHOB NFKB2

Column: 1471-2164-11-624-S1.XLSX-Cluster_3_genes-Gene
Genes (257): UFM1 PRNP LGALS14 RRP12 VCAN NEK6 MMP13 NMI SLC11A2 P2RY10 UTP4 ITGB6 NLRC5 LCP2 E2F4 IL27RA CCL7 EEF1E1 TFB2M PPA1 CASP4 CCDC86 ACSL4 GNL3 PSMB10 COXFA4L3 TANK CD53 XBP1 SIGLEC14 CD47 PSME3 CD14 IFNGR2 IL18BP FBL SLC11A1 POLR2D LYAR CCR3 PAK1IP1 PDPN TIMCC PUM3 NRG1 RIPK1 MANF ISG20L2 SLC2A3 CYRIB S100A2 SLC39A14 NHP2 CD46 SBNO2 FCGR2B RPLP2 DDX56 CCL5 METTL13 GIMAP1 CD44 ACTR3 CFB GPD1 RRP9 METTL1 MATK RBM19 AATF F5 TNIP1 SIRPA SELL IL1RN TNFRSF6B EMP3 CISH SURF6 MS4A8 SAMSN1 GEMIN4 HSPA5 PRDX3 PPAN-P2RY11 RRP15 FAM110D PALM2AKAP2 PLEK IL1R1 B4GALT1 IFI16 SRGN TARS1 GLYATL2 RPS4Y1 SETMAR FTSJ3 MGAT1 GFPT1 BATF CYCS IL1R2 POLR1C TIMM8A SPOUT1 NT5C3B NDFIP2 EVI2B NAT10 ECE2 PRSS2 ICAM3 GAL POLD3 CHKA CD48 TEAD4 DDX21 FAS CSF1 EIF2AK2 RFTN1 ARG2 PDE3B ANKRD1 SRPRB FICD COA7 BYSL ZG16 PARP14 CEBPD PIK3R1 SLC5A6 WDR12 HNRNPDL DTX3L PIK3AP1 CYTH4 NOP56 CCDC137 WDR45B TAF9 RTP4 LGALS9 MT2A CD40 RBM47 FYB1 SP110 CA4 MX2 STAT3 ADSS2 RAB20 THBD TAP1 CKAP4 RAB30 GZMB PTPN1 IL1RAP SOD2 ENPP5 MOGS TSR1 DAPP1 IL10 GK NOP10 SLC5A1 PDXK DNAJB1 RCL1 PTPRJ PLIN2 ATP13A3 SLC16A1 SDS RDH10 RRP1B CD86 BCL2A1 USP19 MYBBP1A BATF3 ADA NOLC1 NIFK BIN2 MYD88 IMP4 FGL2 PTPN2 GPATCH4 KCTD12 WDR77 PNO1 MAK16 G3BP1 SLC1A4 HIF1A IL33R CASP3 ART4 SPRED1 HCK PTX3 DNAJB9 NRROS MGAT2 WDR46 ABCF2 HK3 NOP14 SLC4A7 CXCL5 DDX18 WDR43 LITAF IL13 FCN1 DDX27 SRM GLIPR2 LYZ MT1E IL2RG LMNB1 AHR BZW2 PKDCC IFNGR1 TSFM SLC1A3 TRG SLC1A1 HK2 SNX10 TNFSF13B ATP1B1 MMP1 SRR RGS18 NOP16 RHOH NPM3 GNL2 DAXX HDDC2 IL17RA MMP7 ZAP70 IL2RA RSL1D1 SERPINE1

Column: 1471-2164-11-624-S1.XLSX-Cluster_4_genes-Gene
Genes (297): CORO1A LY86 TGFBR2 GJB3 MILR1 ERO1A CNP IKZF1 CXCL8 SIPA1 MX1 GRK3 FXYD5 SLC16A5 TRA THEMIS2 SDF2L1 CYP26B1 CLCA2 CFP ANGPT2 CTSC PARVG RPL10 FKBP7 LRRC25 CSF1R CYBB HLA-DMA IGFBP4 POLM CDC6 APOBR RRM2 SLC46A1 P3H1 COLGALT1 RCN1 ASRGL1 FCGR3A HEXB SP140 LAT2 LIMD2 LILRA1 PLAUR VAMP5 HACD4 SAMHD1 FUT8 S100A9 CAPG SERPINH1 SNX20 AKR1C4 TMEM132A SERPINB6 VSNL1 NUBP1 ANK2 LILRB3 DNAJB11 TOR3A PLAU IRF9 PDIA4 LYN ADAM19 IRF5 IKBIP ANXA5 SP100 CD84 PRKRA ME3 CRELD2 PRPS1 GPX1 MAD2L2 C4BPA CTSS APRT MMP19 USP9Y F13A1 CAVIN3 KDELR3 TRIM6 MAN1A1 CD68 CPXM1 RENBP CLEC6A IRAK4 SERPINB1 ENG ILF3 ORC1 RNASE6 TMSB10 CD93 TWF2 INPP5D TGFBI ASGR1 NKG7 FCER1G CSF2RA TLR6 CTLA4 PDGFRA CD86 CRABP1 PLAC8 ANXA3 KDELR2 ASGR2 UGDH CDT1 MRC1 SPRR2A DTYMK RIPK3 PKM COTL1 TNC PSTPIP1 SFXN3 CAPNS1 ADM C1QTNF5 FAM162A EMILIN1 CHPF2 ENO3 MAP3K7CL ADORA3 MVP STT3A LCP1 S1PR4 ITGB2 CLEC2D HLA-A IRF8 PTPN18 SCARF1 PSMB8 PSMB9 GREM1 IL10RB AIF1 LGMN RASA3 PARP9 PRICKLE4 GINS4 MAP7D3 FHL3 GSTP1 GSDMD CSN2 HMOX1 CLEC4E IFI30 C1orf54 SGSH CGREF1 CLEC7A FOLR1 TMEM119 EPSTI1 XAF1 ACACA FGD3 SUSD3 ARHGAP45 FCGR1A EFEMP2 NES S100A12 PDIA5 ABHD11 PGM1 PSME2 FN1 ENO1 HCLS1 PGM3 PHACTR1 CD99 CD63 FAM149A B4GALNT1 PFKFB4 MSMB LTF BACE2 GNAI2 PRSS23 GFER IFITM1 CXCR4 CD200R1L CYTH4 TPCN1 TRAF3IP3 SPRR2E RRBP1 IL16 FBN1 MTHFD1L HP CASP8 TCIRG1 GUSB GMIP AIFM2 SLC7A7 EVI2A FKBP11 SEC61G SLCO2A1 RGS19 GOLM1 PECAM1 TRIM6-TRIM34 DEFB1 NIBAN3 TIMP1 P4HB JAML CMTM7 LDHA IGF1 ADISSP CLEC4A ARPC1B LILRA4 SHISA5 FBP2 FGFBP1 AGR2 PAGR1 IFI35 MLEC COL4A1 SASH3 SLAMF7 GPX8 PLXNC1 RPN2 MSN ATP5MC1 PIK3CD LIPA IL13RA1 CLEC4G NQO2 HLA-DMB MAP2K1 SPI1 LYZ SLC7A3 RTP4 RGS14 CKMT1B TBXAS1 FAM174B HSD3B7 FGF7 HM13 ALOX5AP PFKL ARSB SEC24D TMEM154 DAB2 FCER1A CD5 AGPAT3 UPP1 PSME1 TIPE2 PPP1R1A CYBA OAS1 CALR MPEG1 VASP CCN4 RGS10 CALU DOK2 ELK3 GPX7 SAA2

Column: 1471-2164-11-624-S1.XLSX-Cluster_6_genes-Gene
Genes (23): NR2F2 TXNIP LMO2 FLRT3 APOBEC3F SERPINF1 PLOD1 THAP3 STAB1 GNE C1QC C3 SLC8B1 C1R FZD2 SFRP4 HOXC6 C1S PPIC LAPTM4B C1QB C1QA FCGBP

Column: 1471-2164-11-624-S1.XLSX-Cluster_7_genes-Gene
Genes (211): BBOX1 ARMCX2 TNS3 RPS6KA5 BEND5 CILK1 GATA6 TGFBR3 PDGFRB RAB30 INSIG2 PDK4 FAM13C LYPD5 OLFML3 CAV1 GPM6B BCL11A COL1A1 ACADSB FOS GSTA4 RASL11B DACT1 RGCC MAP2K6 NR2F1 STX2 ZSWIM7 PBX1 UNK RAPGEF3 AOX1 ZNF277 CXCL12 DBP NDRG4 NFIA RBBP4 CLEC3B MXRA7 ARHGEF25 ISM1 TRIM2 NPR2 ENOSF1 STARD13 PCMTD2 MIMS2 DKK3 RBMS2 GNG11 CROT CA13 RUNDC3B NPNT LCE1B ADGRF5 COLEC12 MEST KRT15 HOXD4 CXCL10 ZNF652 IL11RA MXRA8 METTL5 TXNIP HSD11B2 PTPN14 LRIG1 VEGFB MAPK11 GRB7 ABCG2 THY1 NFIB SEMA3G NOSTRIN PLLP FIBIN COL1A2 PTGS1 SPARC SELENOP WNT2B CDK19 MAN1C1 INPP5F CAVIN2 IRF2BP2 CDC25B LIMS2 NTN4 GATM HTRA3 CPE APOA1 AIF1L COL5A2 PALM LAYN CD36 CCDC8 SAP30L SYBU RPS23 ADD3 SACK1D NREP PER1 DMKN DEPP1 PCMTD1 LILRB3 PLEC AKR1C3 QPCT ELN AGTR1 FMOD SCARA5 DST HEY1 MME TYRO3 UGT1A7 ZCCHC24 GNB4 PHETA2 TMEM198 FHL1 KLHL24 ABLIM1 KAZALD1 PIK3IP1 ETV1 MAGED4 DBN1 STMN2 SGCE CA11 MYCN TCEA3 TSC22D3 CTNNAL1 SPTLC2 IL20RB LOXL1 GOLIM4 LOX MAP1B POSTN PYGB ACAD8 CDIP1 SPRY1 PDE5A NR3C2 SMARCA2 TBC1D8B FNDC5 COL3A1 ECHDC2 PEAK1 CAPN5 CDKN1B ITGB5 CCL21 BARX2 GAS1 RPL32 MCAM ANPEP DGAT2 ESR1 CCN2 ARMCX1 ITGA8 MEF2C KRT79 PALD1 SYNE2 CRIP2 CYP4V2 EHHADH TTC8 TMEM140 DPYSL2 GAS6 CDKN1C LIX1L PHYKPL EHD2 ANGPTL2 NOL3 ZC4H2 ASPN APOBEC3A FXYD3 FILIP1L PPARG KLF11 HSD17B6 GYPC N4BP2L1 GLT8D2 PCOLCE2 SPTBN1 TMT1A DDAH2

Column: 1471-2164-11-624-S1.XLSX-Cluster_8_genes-Gene
Genes (170): ZSCAN26 PADI4 IGFBP1 CLK1 EGLN3 ACTC1 SRSF5 PDZK1 MARVELD3 KRTAP24-1 KRTAP13-1 NTMT1 CAP2 NTRK2 KLF4 EDNRB F3 BMP4 KRTAP6-2 ACSL1 LUC7L3 CILP MAPK1IP1L TESPA1 SLC40A1 OGN MYL1 HSPA1A TMPRSS4 S1PR3 KRTAP7-1 CYP2D6 ELF5 S100A3 COPZ1 IGF2 SELENBP1 CCL26 KRT83 KLF9 PTPRU LRRC15 HSPA12A KRT34 CYP2B6 LEF1 BAMBI BMP7 MUC15 GPRC5D KRTAP6-1 CES1 ARHGEF28 SH3BGR PEG3 SPARCL1 APP PPM1K C4A FGF18 STMN2 CLDN3 THBS4 SLC39A10 ACAD8 AQP3 PDLIM3 CPB2 ATP2A1 FMO3 MAPT ACSS3 IL38 COXFA4L2 RPL10 RSRP1 COCH SYT1 CLCF1 PTN C1QTNF7 RNF180 ATRX TPPP3 DIRAS3 BCAM NRBP1 FAM107B KRTAP8-1 BRD2 MFNG MOGAT3 PCDH7 GPC3 HSPA14 KRT2 TAC1 SLC7A5 KIF26A LTBP4 CXCL14 GFRA2 TRIM10 HOXC13 DGAT2 FLG PANK3 HEPHL1 KIFC3 SFRP2 HBB LAMA2 PLN FST MFAP4 CLK4 FRY DUSP5 FZD3 SLC39A6 EGR1 USP21 KRT71 TGFB2 GSTA1 CYP2F1 SPTSSB LAMB2 NSG1 GALT EIF4A1 TIAM1 KRTAP1-1 CNKSR3 LPL ACSM3 MBP LGALS7 ENSA CRTC1 DSG4 WIF1 MYOC HSPB1 CTSF RHBDL1 KRTAP12-2 CMTM5 AKAP12 JUN STAR TYR CDC6 KRTAP16-1 ITGBL1 CCDC80 ASS1 NADSYN1 FOS FGFR2 TNNT1 HSD17B13 ID4 HSPB8 ACSBG1 TUT4 RORA KRT1 MKKS PON3
